Source: Rummagene, which extracts columns of genes from supplementary tables. Genes are given as human symbols even where the study used another organism, and not in the table's order.

Genes (6): SETX TBK1 KIF5A FUS C9orf72 SOD1
Column: mmc1.docx-0-Gene
Caption: Supplementary Tables S1–S3 and Figures S1 and S2

Paper: PMC10024076
